Paper: PMC12681703
Gene lists read by software from the paper's tables and supplementary files (Rummagene). Names were converted to human gene symbols, whatever the organism studied; row order is not kept.

Column: ijbsv22p0001s2.xlsx-Summary_of_proteomic_screen-Unnamed_1
Genes (12): MYOF, WWP2, ACTR2, SDCBP, TFRC, ACSL3, PEG10, KIF4A, EGFR, ATP1A1, DDHD1, ANKRD22

Column: ijbsv22p0001s2.xlsx-Ctrl_and_LAPTM4B-Gene_names
Genes (1059): ADNP, EXOSC6, TADA2B, AFAP1, TNS4, FNBP4, FBXL6, SRP14, SIRT7, RPL13, ZNF701, RPL29, CARD6, BIN3, ESF1, FRG1, FTSJ1, FTL, CENPA, MYO1D, MYC, ACTN1, TASP1, RPS27, AKR1D1, RFC5, DHX57, ABLIM3, BUB3, RPS12, HTATSF1, SERPINE2, TRA2A, MED4, SACK1B, POF1B, NR0B1, ZNF16, LYAR, RFC1, TOX2, TBC1D30, RBM28, TNS2, YWHAH, H1-0, PHF6, ZNF525, RPL24, DDX46, DSG2, FUBP1, SRPK1, MYL6, FAF2, ASPH, ZNF776, SIN3A, MRPS14, UGDH, PHLDB1, PRAG1, ZNF773, THBS1, H1-4, S100A10, SSRP1, JUP, WDR59, SNRNP40, RPS20, KRCC1, CPSF6, AXIN1, GIGYF1, TRA2B, PLK1, TRAFD1, OTX1, BCR, MRPL36, PRPF3, RPUSD4, ZNF598, RNF113A, FER, GNL3, EXOSC3, PNO1, HNRNPH1, APOBEC3C, SDF2L1, WWP1, DCAF13, RBM25, MAP2K3, MAT2A, ZNF239, KIF20A, ZNF281, SNRPD3, TUBB2A, RPS27A, TSPYL1, DDX52, MYO5B, PRKDC, HNRNPA0, CALU, MRPS34, HDAC1, ISG20L2, NFIC, DHX9, RBM14, DNTTIP2, GLYR1, MCRIP2, BMS1, FASN, ZC3H12C, KPNA3, GEN1, MKI67, GRWD1, GPBP1L1, ABI1, SRSF4, SUPT20H, GPATCH2L, TFAM, PDCD6, H3-7, EWSR1, LRRC59, CNN3, HSP90AB1, CEP131, C3, RPF2, TMED10, MAP7D3, TFB1M, ESCO2, RBPMS, CEP85, GDF15, RCL1, CCDC9B, SEC16A, RICTOR, SNRPC, DNTTIP1, ORC1, FLII, WWP2, EPPK1, DHX37, MRPS9, JADE3, TBL2, HRNR, BUD23, RBM5, TRIM25, GTPBP1, MBOAT7, DLG5, MYO1E, SMC2, YTHDC1, PRPF40A, PAIP2, HNRNPH2, EPRS1, ACTR2, RBM42, WDR12, SDAD1, CENPV, TRIM41, AMMECR1, INAVA, MED19, SLC35E1, GPBP1, DNAJA1, SUCLG1, SLC25A13, CDC40, CETN2, ELOA, CGAS, NSUN5, NOP9, VRK2, ETV3, ATP1A1, GRN, TRIM26, RPS3, AURKAIP1, PLA2G10, UBAC2, RTN4, NHSL3, KNOP1, ZNF48, SMG6, NFATC2, EIF4A3, NAA38, CCDC137, WDR74, KDM6B, COIL, AKR1B10, GTF2H1, MYO9B, RSBN1, ZNF511, LRP5, DNAJC9, FTSJ3, GTF2H4, MYBBP1A, MAP3K1, NSUN4, UIMC1, POP7, EFTUD2, RPL7A, HMMR, HNRNPM, MRPL24, ZNF460, BAZ1A, LRP10, CD2BP2, HMGA1, NUFIP2, PRPF8, DDX47, TUT7, U2SURP, HELZ2, TSR3, RIOX2, TAF15, TUBB, EEF2, NOP2, CPSF2, KCNK1, WDR36, AMER1, MINK1, PTPN12, CHMP1A, RECQL4, MRPL16, PROSER2, LSM12, SERBP1, MRPL15, COA5, EIF5B, THEM6, RUVBL1, CYTH1, ALYREF, NDUFA8, NCOA5, PRPF6, MIOS, UTP15, CKAP4, EEF1G, SF3B1, PELO, ARHGEF28, BCL6, RPS16, MAP4K4, EFEMP1, ERH, TFPI, WWC2, EIF3A, RRP1B, LGALS3, SREK1IP1, DDX31, PHLDB2, CP, RBBP4, ITPK1, UTP14A, TMEM131, POLR1G, PPFIA1, C1orf35, MRPS18B, PRRC2B, NFXL1, UBAP2L, LASP1, COA4, TXLNG, ATP5PD, ATG3, NKRF, ZNF121, SLX9, NCKAP1, RBM34, NUP153, DNAJA3, S100P, PPP2R2A, EHBP1L1, MDK, WWC3, BANF1, TOE1, PTPN14, CAMSAP2, NSRP1, TUBB3, RPL36, RRBP1, PLEKHN1, H1-2, GAPVD1, TJP3, ECM1, SNRNP70, KEAP1, SHROOM2, RFC2, NKTR, EHF, SPICE1, CNOT12, SF3B3, MAX, RRS1, FN1, XRN1, NOL6, LACTB, FAM151B, GTF3C1, FUBP3, YWHAE, ANO1, SFSWAP, PABIR2, BRI3, ZNF552, SRRM2, CTSZ, RTKN, RBM47, MYO5C, HEXIM2, REEP3, EPB41L4B, AP2A1, GPATCH2, FBXO28, UPF1, SHROOM3, SNRNP27, VGLL1, KIF18A, SLC25A3, SNX9, CPSF4, DSP, GTF2H5, LRRFIP1, TOP3B, GTPBP6, CCDC86, CYC1, CKAP2, TICRR, STAU1, TNS3, MLLT1, ZNF146, PNN, RBMS2, RIOK2, RHOF, BRIX1, SQSTM1, RPL36AL, RACGAP1, RCC1L, ATXN2L, XRCC6, MRPS26, HJURP, DDX50, TRMT61B, SRSF3, MTPAP, ITPRID2, ATAD3B, C11orf52, RPS28, THOC2, GTPBP4, RCN2, NPM1, OTUD4, WAPL, HDAC2, RBMX2, GSR, OBSL1, ABT1, PJA2, NPM3, TMEM33, KHDRBS1, NSUN6, MARF1, TRMT112, KRR1, PRRC2A, MBD4, FOXO1, LEO1, TMEM238, FOXC1, ZC3H8, CDC7, DNMBP, RARS1, SPATS2L, DHX30, CEP97, NUSAP1, DDX54, KANSL1L, MATN2, IGF2, NUP42, RPL10A, MAP7, CINP, ZNF579, CSNK1E, MAP7D1, SDCBP, RHBDF1, STON2, KCTD5, NVL, MLF2, SRPK2, ANKRD28, PFDN2, NOL7, IRS1, DDX21, TRMT1L, WDR55, SF3B5, MRPS24, RBM15B, MYO5A, S100A4, RSRC2, EXO1, TXNIP, SEMA3C, EBNA1BP2, SON, PRPF19, LUZP1, BUD13, MRPL14, SERPINE1, MAP3K20, RRP12, DSTN, SF3B6, STARD13, FNDC3B, FASTK, PWP1, PARP4, TRIP12, TNFRSF10B, DIDO1, BBX, RPS13, AJUBA, CPAP, REEP4, RUVBL2, RPL37, THAP11, KRI1, SRP68, COMT, LENG9, H4C1, TARBP2, SND1, SSR4, PKP4, KHNYN, RAMAC, RC3H1, TMPO, SUPT5H, DGKZ, MRPS16, DHCR24, ITPKC, MTREX, FAU, TINAGL1, POLRMT, ETV5, KIF4A, INPP4A, ZNF8, CKAP2L, AHDC1, SEC24B, YWHAG, ALS2CL, AFG2A, TOR4A, CBLN1, LAPTM4B, NTPCR, PLG, SLPI, ATP5F1C, SACK1D, PTCD3, CFAP20, RFC3, TRAF6, AKAP17A, CCDC59, TUBB1, RTCB, UQCRQ, SENP2, NOB1, RPL7, IGF1, CDC42, MRPS31, SCAF11, TRMT10C, NDFIP1, ZNF326, SNRPE, SPTY2D1, XRCC5, XRN2, FUS, CYP1B1, SCAF8, SACK1A, RRP1, CEP170, APC, FRMD4A, SPOP, CNBP, PRKAA1, TPM3, HOXB7, H1-5, TDRD3, SLAIN2, IGLL5, EIF3D, CSNK1G3, DIAPH3, HKDC1, THRAP3, ATAD3A, MRPL46, FBLN1, RPL9, SLC35B2, AKAP8, TNFAIP2, LAMC2, ZNF768, SRSF8, RAI1, TNRC6A, MFAP1, ARPC5L, PDCD6IP, TTC13, GPATCH8, SERPINC1, H1-3, PGAM5, TAF6L, PARG, CCDC120, SDE2, RBM10, TUBB8, TRIP4, F2, PLRG1, SPTLC2, LAMA5, FAM110C, RRP36, MISP, MYO1B, HSP90AA1, RPS4X, CMAS, EEIG1, MRPL41, SNU13, LGALS1, NUMA1, DNAJC13, KLF4, PRP4K, SMU1, ANKRD10, TNRC6B, MAPKAP1, BAG4, LARP4B, H1-10, CSNK1D, RNF149, ABCC3, ACTB, AFF4, SLC25A11, TUBB4A, GTF2F2, RBM12B, SF1, MPLKIP, MRPL50, ANKRD22, MYOF, CAPZA1, DARS1, CCNT2, APLP2, ILF3, RMP64, ZNF555, ANKZF1, DRG1, ACTR3, PRPF4, BRCC3, IGF2BP3, ZC3H4, UPF3B, SIK3, TENT4B, SP6, EFHD1, NIPSNAP1, RPS8, ABCF2, TSLIG3B, PNPLA6, TUBA1B, BCLAF1, UPF2, TBL3, BYSL, IGFBP4, TXN, RBM3, CDC5L, CKAP5, RPS25, PTBP3, MCM5, YBEY, MRPS35, MVP, GAS2L1, ARGLU1, RSBN1L, PCID2, SMURF1, GTF3C4, PBXIP1, ABCC2, CYBB, NMNAT1, SAV1, ELAVL1, CCDC47, TADA1, S100A9, PTDSS1, RPS6, POP1, TMOD3, CYTH2, TUBA1C, NAT10, AKT1S1, PARP1, RPL34, ZNF24, PRPF38B, YTHDF2, TSR1, EIF3B, BCAR3, IK, DNAJA2, LAMB3, YME1L1, PPP6R1, OSBPL7, CPT1A, APOC3, NOP58, SART1, PRNP, HAUS5, APOBEC3F, MRTO4, ASCC2, MYO1C, FAM120A, MARS1, UTP18, CAVIN1, DDX18, RNMT, SRP72, THAP4, INA, CRYBG1, TRIM28, EXOSC4, EXOSC10, IGF2BP2, PPIL1, ZNF668, MRM1, CIAO1, KIF14, RNF220, TPM4, COXFA4, TUFM, GEMIN4, SF3A3, PLAU, RPL4, HIC2, HNRNPH3, SVIL, CGGBP1, ASCC3, STRAP, RPLP1, U2AF1, RPL21, ZRANB2, ZFP2, CDK12, FLOT1, JCAD, LTF, CTTN, U2AF2, NACC1, CFAP97, PHF2, RPL14, WEE1, IBTK, SLC25A10, PPP6C, NAT14, PPM1G, TRIP6, GNL2, DAPK3, EPB41L5, ARHGAP32, IWS1, SEC63, LLGL2, RIOK1, RPL11, CDC42SE2, SNRPD1, NKAP, EEF1A2, SHB, CCT3, RPL6, IGF2BP1, RPL35, TIMP3, ISYNA1, TRIM56, PRSS3, SFPQ, PRSS23, RPL7L1, MRPS12, AGAP3, CDKN2A, SNRNP200, RPP25L, SPATS2, LSM14B, MRPS15, TENT4A, PPIL4, MRPL49, ATP5F1B, DKK1, SRBD1, TMEM183A, MACO1, TUBA4A, FARP2, HNRNPDL, LSG1, CCDC50, TWNK, LUC7L2, SOX15, BCAS2, AGO2, MICU2, ECT2, MCM7, BRK1, HEXIM1, STT3B, MAP1B, LLPH, CDC42BPB, NUFIP1, COL18A1, MEPCE, FIP1L1, RRP9, DDX28, KATNIP, DIS3L, NOM1, ZC3H13, SNRPB2, ARHGAP39, SLC25A5, YTHDF1, RPL13A, SLFN5, YBX1, AFG2B, G3BP2, CDK9, MRPS33, SCAMP3, NAA40, MMADHC, RIC3, EXOSC7, RPS19BP1, SRSF10, MRPS6, PRC1, CCT6A, YTHDC2, MTDH, SPTLC1, SETX, NAV1, TOP1, ABCA12, NFX1, MAP2, RBFA, NSUN2, ZFC3H1, DDX27, SCAF1, STK3, ZC3H18, WDR3, GAPDH, MORC2, ZNF426, TOP2A, TTK, DYNLL2, RIOX1, VTN, YIPF5, TPR, PDCD2L, HNRNPK, MRPL44, SRRT, NIFK, SRSF1, CTNND1, DHX15, TRAF3IP2, MRPS11, DDX41, CCDC34, F10, LAMC1, SPOUT1, DECR2, MRPS18C, PALS1, KIF1C, SIPA1L3, RC3H2, PAF1, ELP3, CEP72, FGG, MROH6, WDR82, RRP7A, BAG2, KPRP, PAK6, SYTL4, UBTF, CHD1, ZNF318, DNAJC19, FAM168A, IRS2, SF3B4, FAM53C, ZNF638, RPL12, SECISBP2, FAT1, POC1A, RPS19, NOTCH3, ARL6IP4, SSR3, CENPB, LIN7C, MRPL47, TUBB4B, TENT2, KANK2, COA6, AP1B1, RPL27, APIP, ELL2, SECISBP2L, RPL26L1, HNRNPF, WDR77, SFRP1, MRPS23, PKP3, TNK1, KLF10, MAPK1, NOC2L, DROSHA, NUDT21, HHIPL2, CYTH3, FHL2, DENND2B, ETV6, SMARCA5, RTRAF, MYO6, RPL10, NOP14, ATP5PB, GGNBP2, ALDH18A1, PRDX4, FLG2, ATP5MK, RPLP2, RPS11, RCC2, SMC4, VDAC2, CEP170B, MASTL, PHF5A, SUPT16H, CCNK, FMR1, ZNF22, PRKCI, GPATCH1, RBM26, FGB, EIF2S2, SNX33, CCN1, HOOK2, NOP53, USP10, SNRPD2, CMSS1, PDZD11, MELK, REXO1, MRPS21, TTC17, WTAP, ZNF800, OASL, RPS18, NDUFB4, RNASE4, FXR2, MEAF6, ZNF114, SULF2, CHERP, SURF6, AGAP1, PHAX, PCBP1, RRP15, FRMD6, GAR1, SF3A1, RPL37A, PRRC2C, ZNF250
